Paper: PMC5669974
Gene lists read by software from the paper's tables and supplementary files (Rummagene). Names were converted to human gene symbols, whatever the organism studied; row order is not kept.

Column: oncotarget-08-83343-s003.docx-3-Proteins_not_included_in_the_model; oncotarget-08-83343.nxml--Proteins_excluded_from_the_model
Caption: density function (pdf) tails for s-OS and l-OS patients, respectively (Figure 5 and Table **S7**)
Genes (5): STAT3 BAK1 NQO1 MT-CO2 SMAD2

Column: oncotarget-08-83343.nxml--Proteins_from_model
Caption: RPPA result analysis showed that **2**  List of the proteins from model [9], from KEGG and protein excluded from the modelSMAD2COX2NQO1BAKTubulin-alpha-acetylatedSTAT3Heme-Oxygenase1
Genes (7): EGFR PTPA PIK3CG MAP2K7 IGF1R XYLT2 ZHX2
